Paper: PMC5513767
Gene lists read by software from the paper's tables and supplementary files (Rummagene). Names were converted to human gene symbols, whatever the organism studied; row order is not kept.

Column: v1.xml-Table_2-Soluble
Genes (8): CD46, CD55, CD59, CFH, CFI, CR1, SERPING1, THBD
